Paper: PMC8871147
Gene lists read by software from the paper's tables and supplementary files (Rummagene). Names were converted to human gene symbols, whatever the organism studied; row order is not kept.

Column: foods-11-00532.nxml--Ensembl_ID
Caption: USA and 300 nM of each primer (synthesized at Eurofins Genomics, Ebersberg, Germany, see **Table 1**)  Sequences of primers used for qPCR analysis of target genesENSG00000121989ENSG00000138356ENSG00000047249ENSG00000165240ENSG00000176720ENSG00000106144ENSG00000109670ENSG00000150907ENSG00000148935ENSG00000169919ENSG00000115267ENSG00000213625ENSG00000149269ENSG00000100105ENSG00000108946ENSG00000161800ENSG00000162924ENSG00000164466ENSG00000197119ENSG00000080493ENSG00000136874ENSG00000073849
Genes (22): ACVR2A, AOX1, ATP6V1H, ATP7A, BOK, CASP2, FBXW7, FOXO1, GAS2, GUSB, IFIH1, LEPROT, PAK1, PATZ1, PRKAR1A, RACGAP1, REL, SFXN1, SLC25A29, SLC4A4, ST6GAL1, STX17
